Gene lists read by software from the paper's tables and supplementary files (Rummagene). Names were converted to human gene symbols, whatever the organism studied; row order is not kept.

Genes (5): ALKBH5, HNRNPC, METTL3, WTAP, YTHDC2
Column: 10020_2025_Article_1121.nxml-Table_1-m6A_regulator

Paper: PMC11837317
